Paper: PMC7612684
Gene lists read by software from the paper's tables and supplementary files (Rummagene). Names were converted to human gene symbols, whatever the organism studied; row order is not kept.

Column: EMS137572-supplement-Supplementary_Tables_2a___2k.xlsx-GWAS_Executive_Function-Unnamed_2; EMS137572-supplement-Supplementary_Tables_3a___3z.xls-Unique_genes_-_exec_function-ID; EMS137572-supplement-Supplementary_Tables_3a___3z.xls-Unique_genes_-_exec_function-Symbol
Caption: sex and education are significantly associated with cognitive domain scores across all the cohorts (**Supplementary Table 2i**)
Genes (22): ADAMTS5 ADISSP C16orf82 CPXM1 CWC25 DCAF6 EQTN FOXO1 NKX2-3 NPNT PACRG PDE3A PTAR1 REEP3 SPRED2 SYT4 TBCK TNFRSF21 TSLP VMP1 ZNF536 ZNF613

Column: EMS137572-supplement-Supplementary_Tables_2a___2k.xlsx-GWAS_Processing_Speed-Unnamed_2; EMS137572-supplement-Supplementary_Tables_3a___3z.xls-Unique_genes_-proc_speed-ID; EMS137572-supplement-Supplementary_Tables_3a___3z.xls-Unique_genes_-proc_speed-Symbol
Caption: sex and education are significantly associated with cognitive domain scores across all the cohorts (**Supplementary Table 2i**)
Genes (24): ADAMTS5 C16orf82 CPXM1 CWC25 DCAF6 DLGAP2 GALNT13 GRIK4 MPO MPZL1 NLRP9 NPNT PDE3A PTAR1 REEP3 ROBO1 SLC25A46 TBCK TRIM37 TSLP TSPOAP1 VMP1 ZNF454 ZNF613

Column: EMS137572-supplement-Supplementary_Tables_2a___2k.xlsx-GWAS_Global_Cognition-Unnamed_2
Caption: sex and education are significantly associated with cognitive domain scores across all the cohorts (**Supplementary Table 2i**)
Genes (11): ADAMTS5 ARFGEF1 C8orf44-SGK3 CPXM1 CSPP1 DCAF6 MYBL1 PTAR1 REEP3 REST VCPIP1

Column: EMS137572-supplement-Supplementary_Tables_3a___3z.xls-Unique_genes-_all_domains-ID
Caption: IPA® results for a summary gene list for all cognitive domains are provided in [**Supplementary tables 3**]
Genes (45): ADAMTS5 ADISSP ARFGEF1 C16orf82 C8orf44-SGK3 CFAP418 CPXM1 CSPP1 CWC25 DCAF6 DLGAP2 EQTN FOXO1 GALNT13 GRIK4 ID1 IPO8 MPO MPZL1 MYBL1 MYH10 NKX2-3 NLRP9 NPNT PACRG PDE3A PTAR1 REEP3 REST ROBO1 SLC25A46 SPRED2 SYT4 TBCK TNFRSF21 TRIM37 TSLP TSPOAP1 VCPIP1 VMP1 ZNF350 ZNF454 ZNF536 ZNF613 ZNF839

Column: EMS137572-supplement-Supplementary_Tables_3a___3z.xls-Unique_genes-_all_domains-Symbol
Caption: IPA® results for a summary gene list for all cognitive domains are provided in [**Supplementary tables 3**]
Genes (43): ADAMTS5 ADISSP ARFGEF1 C16orf82 CFAP418 CPXM1 CSPP1 CWC25 DCAF6 DLGAP2 EQTN FOXO1 GALNT13 GRIK4 IPO8 MPO MPZL1 MYBL1 MYH10 NKX2-3 NLRP9 NPNT PACRG PDE3A PTAR1 REEP3 REST ROBO1 SLC25A46 SPRED2 SYT4 TBCK TNFRSF21 TRIM37 TSLP TSPOAP1 VCPIP1 VMP1 ZNF350 ZNF454 ZNF536 ZNF613 ZNF839

Column: EMS137572-supplement-Supplementary_Tables_3a___3z.xls-Canonical_pathways-all_domains-Dataset_genes_in_pathway
Caption: IPA® results for a summary gene list for all cognitive domains are provided in [**Supplementary tables 3**]
Genes (12): ADAMTS5 CWC25 DCAF6 FOXO1 GRIK4 MPO MYH10 PDE3A REST SYT4 TNFRSF21 TSLP

Column: EMS137572-supplement-Supplementary_Tables_3a___3z.xls-Canonical_pathways_-_exec_func-Molecules
Caption: IPA® results for a summary gene list for all cognitive domains are provided in [**Supplementary tables 3**]
Genes (8): ADAMTS5 CWC25 DCAF6 FOXO1 PDE3A SYT4 TNFRSF21 TSLP

Column: EMS137572-supplement-Supplementary_Tables_3a___3z.xls-Canonical_pathways-_proc_speed-Molecules
Caption: IPA® results for a summary gene list for all cognitive domains are provided in [**Supplementary tables 3**]
Genes (7): ADAMTS5 CWC25 DCAF6 GRIK4 MPO PDE3A TSLP

Column: EMS137572-supplement-Supplementary_Tables_3a___3z.xls-Upstream_regulators-all_domains-Upstream_Regulator
Caption: IPA® results for a summary gene list for all cognitive domains are provided in [**Supplementary tables 3**]
Genes (87): ABCC4 ABCC8 ACSL5 AGPAT1 AGT AICDA APOA1 APOA4 ATP8A2 BAMBI BDKRB2 BLNK BMP6 BTK CAMK2D CCN6 CDK4 CIC CLEC10A CSF3R CXCR3 DSG1 EDA EGR4 EHMT2 FGF4 FMO3 FOXC1 FREM1 GFI1B HHEX IFT57 IGF1 IL1R2 ITGA9 ITGB1 JAK2 KCNA3 KCNJ11 KLK5 KRT16 LDB1 LMO2 LRBA MECP2 MTF1 NONO NPC1L1 PAX7 PBX3 PCBP1 PDE5A PHLPP1 PIK3R2 PLCG2 POU5F1 PRDX2 PRKAA1 PRKAA2 PRKRA PRSS8 PTPRB RCOR2 REG3G REST RNF17 RYR2 SCLY SIN3A SLC39A8 SLIT2 SMPD3 SRRM4 ST14 STK4 SULF1 SULF2 TARBP2 TFPI2 TNF TOX TPT1 TRPC1 TWIST1 UHRF2 ZFAT ZNF335

Column: EMS137572-supplement-Supplementary_Tables_3a___3z.xls-Upstream_regulators-_exec_funct-Upstream_Regulator
Caption: IPA® results for a summary gene list for all cognitive domains are provided in [**Supplementary tables 3**]
Genes (85): A2M ABCC4 ABCC8 ACVR1 AGPAT1 AIP ANGPT1 APOA4 APOE ATP8A2 BAMBI BDKRB2 BLNK CAMK2D CCN6 CIC DSG1 EDA EGR3 ELOVL5 FGF4 FMO3 FOXC1 FOXO3 FREM1 GFI1B GJA1 GRP HOXC6 HSPA9 IGF1 IKBKB IL1A IL2 IL33 KCNA3 KCNJ11 KLK5 KRT16 LRBA MALT1 MTF1 NONO NPC1L1 NR3C1 PDE5A PDPK1 PGR PHLPP1 PIK3R2 PLCG2 POSTN POU5F1 PRDX2 PRKRA PRSS8 PTPRB RCOR2 REG3G RYR2 SATB2 SCARB1 SERPINE2 SIRT1 SLC39A8 SMPD3 ST14 STK4 SULF1 SULF2 SUMO2 SUMO3 TARBP2 TCF7L2 TFPI2 TLR5 TNF TOX TPT1 TRPC1 TWIST1 UHRF2 WNT4 ZFAT ZNF503

Column: EMS137572-supplement-Supplementary_Tables_3a___3z.xls-Causal_networks-_all_domains-Master_Regulator
Caption: IPA® results for a summary gene list for all cognitive domains are provided in [**Supplementary tables 3**]
Genes (112): ABCC4 ABCC8 ACE ACSL5 AGPAT1 AGT AICDA ANGPT1 APOA1 APOA4 BAMBI BDKRB2 BLNK BRCA1 BTK C1QTNF2 CAMK1 CAMK2D CASP3 CCN6 CIC CLDN7 CLEC10A CSF3R CXCR3 CXCR5 DLX5 EDA EGR4 EMP1 EPOR FERMT3 FGF4 FMO3 FOXC1 FOXQ1 FREM1 GGPS1 GJA1 GPC1 HARS1 HHEX HOXA9 HRAS HS6ST1 HS6ST2 IFT57 IL1R2 ITGA9 ITGB1 ITGB1BP1 KCNA3 KCNJ11 KLK5 KRT16 LDB1 LMO2 LRBA MPZL1 MTF1 NFKBIB NHLRC1 NONO NPC1L1 PARD6A PARVA PAX7 PBX3 PCBP1 PDE5A PDPK1 PHLPP1 PIK3R2 PLCG2 POU5F1 PPP6C PRDX2 PRKAA1 PRKAA2 PRKG1 PRKRA PRSS8 PTPRB RAP1B REG3G RLIM RNF17 RXRB RYR2 SCLY SKP1 SLC39A8 SMPD3 SNX5 SPINK5 SRRM4 ST14 SULF1 SULF2 TARBP2 TCL1A TLR2 TLR5 TOX TPT1 TRPC1 VDR ZBTB17 ZFAT ZFPM1 ZNF335 ZNF366

Column: EMS137572-supplement-Supplementary_Tables_3a___3z.xls-Tox_functions-_proc_speed-Molecules
Caption: IPA® results for a summary gene list for all cognitive domains are provided in [**Supplementary tables 3**]
Genes (6): MPO NPNT PDE3A ROBO1 TSLP VMP1
